Gene lists read by software from the paper's tables and supplementary files (Rummagene). Names were converted to human gene symbols, whatever the organism studied; row order is not kept.

Genes (13): FERD3L PKNOX1 HNF4G CREB3L1 SIM1 IRF3 NUP107 ZNF366 NR3C1 HIVEP2 KLF7 TWIST1 PRDM6
Column: 41467_2025_61944_MOESM8_ESM.xlsx-sheet_1-Supplementary_Data_6_The_13_master_TFs_and_their_TGs_differentially_expressed_between_the_developing_bat_forelimbs_and_hindlimbs

Genes (47): COL12A1 SCUBE3 NRCAM PHACTR1 HOXD11 BARX2 EMILIN2 CORIN LIN28B CSRNP3 GAP43 SFMBT2 ZNF385D LTAP1 FMNL2 LRRTM3 BRINP3 FRZB PHEX HIVEP2 SLIT2 RSPO3 AIG1 MYRIP PRSS35 PABPC4 DPH5 CACNB2 LHX8 NDNF ADAMTS9 TSHZ3 AKAP12 IRX6 RGL1 TOX MEIS2 NT5DC3 PDGFD ATRNL1 FN1 IGF2R FAT4 CD44 DST VCL ADGRG2
Column: 41467_2025_61944_MOESM8_ESM.xlsx-sheet_1-Unnamed_1

Genes (147): HOXA13 RXRB NR2C1 CCNT2 ELK4 HOXC9 SMAD5 ZEB1 DEAF1 ATF4 GRHL2 STAU2 RFX4 GABPA MEOX2 JUN ZNF516 BACH1 KLF5 FOXK1 ETV5 ZNF91 BRCA1 YY1 TET1 PKNOX1 OSR2 RFX5 GABPB1 ATF6 ZNF274 TFCP2 PRRX2 GRHL1 HOXA9 ZBTB18 STAT1 STAT5A TF ZNF263 KLF7 MXI1 RBBP5 KDM4B CHD2 ELK1 ZNF281 NRF1 FOXJ3 NFATC3 NR2F1 MSX1 SOX5 ETS2 FOXJ2 PSMD12 HMGA2 EMX2 SETDB1 TCF3 NFIC BRF1 NFIX IRF3 SREBF2 ZNF467 KLF4 RXRA SP3 FOXP2 NKX2-2 HDAC2 CEBPG RUNX2 E2F6 NR2F6 ALX4 MEIS1 ETV4 VEZF1 FOXO3 PITX1 SREBF1 BHLHE40 POLE3 BCLAF1 TFDP2 REST ZNF444 SP2 GLI1 TBX2 CUX1 HOXD8 LEF1 CLOCK CREB3L1 ZNF14 ZNF800 TEAD2 TBX15 NFATC1 SIN3A POLR2A HOXD10 NFE2L2 BACH2 TAF7 TRIM28 TCF4 ETV3 ARID3A NFYB CREB1 ZBTB33 NFYC EP300 TBP SP4 LMX1B MAX HES1 NR2F2 TGIF1 HINFP CREB3 USF2 ZNF585A POU6F1 ZNF76 NFIL3 UBTF PLAGL2 KLF13 THAP1 XBP1 RELA NFKB2 CREB3L2 PRKAA1 SP1 ZNF143 HOXA7 CDX4 RFX2 RB1 TCF7
Column: 41467_2025_61944_MOESM9_ESM.xlsx-sheet_1-Unnamed_2

Genes (5): SYNPO2 FREM1 MEIS2 CSRNP3 PDGFD
Column: 41467_2025_61944_MOESM11_ESM.xlsx-sheet_1-Unnamed_2

Paper: PMC12274464
